Source: Rummagene, which extracts columns of genes from supplementary tables. Genes are given as human symbols even where the study used another organism, and not in the table's order.

Genes (10): ATP5PF, F10, F11, F12, F2, F3, F5, F7, F8, F9
Column: MYC-69-e70232-s001.docx-9-Item; MYC-69-e70232-s001.docx-10-Feature_ID

Paper: PMC13689885
